Paper: PMC9013654 (part 7 of 10)
Source: Rummagene, which extracts columns of genes from supplementary tables. Genes are given as human symbols even where the study used another organism, and not in the table's order.

Column: mmc5.xlsx-31-gene
Caption: Supplementary data 5Datasets of 47 major cell types identified
Genes (762): ABHD17A, ABI3, ABLIM1, ACAP1, ACTB, ACTG1, ACTN4, ADAM8, ADGRE5, ADGRG1, ADRM1, AGTRAP, AHNAK, AIF1, AKIRIN2, ALDH2, ALDOA, ALOX5, ALOX5AP, ANAPC11, ANKRD12, ANKRD44, ANXA1, ANXA2, ANXA5, ANXA6, AOAH, AP1S2, AP2M1, AP2S1, APLP2, APMAP, APOBEC3C, APOBEC3G, ARF1, ARF5, ARF6, ARHGAP15, ARHGDIA, ARL4C, ARL5A, ARL6IP1, ARL6IP5, ARPC1B, ARPC2, ARPC3, ARPC4, ARPC5, ARPC5L, ARRB2, ASAH1, ASH1L, ATOX1, ATP5F1B, ATP5F1E, ATP5MC3, ATP5MF, ATP6V0B, ATP6V0C, ATP6V0D1, ATP6V0E1, ATP6V1F, AURKAIP1, B2M, BANF1, BAX, BBLN, BCAP31, BCL2A1, BHLHE40, BID, BIN2, BIRC3, BLOC1S1, BLVRA, BRK1, BSG, BST2, BTG2, BUD31, C12orf57, C12orf75, C19orf38, C1orf162, C1orf21, C5AR1, CALHM6, CALM1, CALM2, CALR, CAMK4, CAP1, CAPG, CAPN2, CAPNS1, CAPZB, CARD16, CASP1, CAST, CCDC85B, CCL3, CCL4, CCL5, CCR7, CD14, CD151, CD247, CD28, CD300A, CD302, CD36, CD3E, CD52, CD53, CD58, CD63, CD68, CD74, CD79B, CD83, CD8A, CD8B, CD99, CDC42EP3, CDK2AP2, CDKN1A, CDKN1B, CDKN2D, CEBPB, CEBPD, CELF2, CENPC, CFD, CFL1, CFP, CHCHD2, CHST12, CIAO2A, CIMAP1B, CISD3, CKLF, CLEC12A, CLEC2B, CLEC2D, CLEC7A, CLIC1, CLIC3, CLTA, CMC1, CMIP, CMTM6, CNPY3, COMT, CORO1A, COTL1, COX5A, COX6A1, COX6B1, COX7B, COX8A, CPPED1, CPVL, CREM, CRIP1, CRTAP, CSF3R, CSK, CST3, CST7, CSTA, CSTB, CTSA, CTSB, CTSC, CTSD, CTSH, CTSS, CTSW, CTSZ, CX3CR1, CXCR4, CYBA, CYBB, CYC1, CYCS, CYRIB, CYTH1, DBI, DDIT4, DDX6, DENND3, DGKA, DHRS7, DIAPH1, DNAJA1, DNAJB6, DOK2, DRAP1, DSTN, DUSP1, DUSP2, DUSP6, DYNLL1, EEF1A1, EEF1B2, EEF1G, EFHD2, EID1, EIF6, ELOB, ELOVL1, EMC7, EML4, EMP3, ENO1, EPHX2, EZR, FBXW5, FCER1G, FCGR3A, FCGRT, FCN1, FCRL6, FERMT3, FGD3, FGFBP2, FGL2, FGR, FKBP11, FKBP1A, FLNA, FMNL1, FOS, FOSL2, FOXP1, FPR1, FTH1, FTL, FUS, FYB1, G6PD, GABARAP, GABARAPL1, GADD45B, GAPDH, GCA, GET3, GHITM, GIMAP5, GLIPR1, GLIPR2, GLRX, GLTP, GLUL, GNAI2, GNB2, GNG2, GNG5, GNLY, GPR108, GPR65, GRB2, GRN, GSTO1, GSTP1, GUK1, GYG1, GZMA, GZMB, GZMH, GZMM, H2AC19, H2AC6, H2AZ2, H3-3A, H3-3B, HCK, HCST, HERC1, HERPUD1, HLA-A, HLA-B, HLA-C, HLA-DMA, HLA-DMB, HLA-DPA1, HLA-DPB1, HLA-DQA1, HLA-DQB1, HLA-DRA, HLA-DRB1, HLA-DRB5, HLA-E, HMGB2, HOPX, HSBP1, HSP90AA1, HSP90B1, HSPA1A, HSPA5, ID2, IER2, IER3, IFI27L2, IFI30, IFI6, IFITM2, IFITM3, IFNGR1, IFNGR2, IGFBP7, IGSF6, IL10RA, IL2RB, IL32, IL6ST, IL7R, ILK, INPP4B, INSIG1, IQGAP1, IRF1, IRF8, ISG15, ITGAM, ITGAX, ITGB1, ITGB2, ITGB7, ITK, JAK3, JPT1, JUN, JUNB, JUND, KDELR2, KLF10, KLF6, KLRB1, KLRC3, KLRD1, KLRF1, KLRG1, KRTCAP2, LAIR2, LAMTOR1, LAMTOR5, LAPTM4A, LAT2, LCP1, LDHA, LDHB, LEF1, LEPROTL1, LGALS1, LGALS2, LGALS3, LGALS9, LILRA5, LILRB1, LILRB2, LIMS1, LITAF, LMAN2, LRRFIP1, LSP1, LST1, LTB, LY6E, LY86, LYAR, LYN, LYST, LYZ, MACROH2A1, MAFB, MAL, MAML2, MAP1LC3B, MAP3K8, MARCHF1, MATK, MAX, MCL1, MEF2C, METRNL, MFSD1, MGST3, MIDN, MIEN1, MLLT3, MNDA, MPEG1, MPHOSPH8, MPP1, MRPL10, MS4A6A, MS4A7, MSN, MT-CO1, MT2A, MTPN, MTSS1, MYADM, MYD88, MYDGF, MYL12A, MYL12B, MYL6, MYO1F, MYO1G, N4BP2L2, NAA38, NAMPT, NAP1L4, NCF1, NCF2, NCOA4, NCR3, NDFIP1, NDUFA1, NDUFA6, NDUFB10, NDUFB2, NDUFB7, NELL2, NFKBIA, NHERF1, NIBAN1, NICOL1, NINJ1, NKG7, NKTR, NLRP1, NOP10, NOSIP, NPC2, NPM1, NR4A1, NR4A2, NRGN, NSD3, OAZ1, OGA, OGT, OSTF1, OXNAD1, P4HB, PABPC1, PAXX, PCBP1, PCED1B, PCM1, PDE3B, PDIA3, PDIA6, PDK1, PECAM1, PFN1, PGAM1, PGD, PIK3IP1, PILRA, PIM3, PKM, PLAAT3, PLAAT4, PLAUR, PLBD1, PLEK, PLSCR1, PMAIP1, PNISR, POLR2E, POLR2G, POLR2L, POMP, POU2F2, PPBP, PPIA, PPIB, PPIF, PPP1CA, PPP1R15A, PPP1R18, PPP4C, PPP4R3B, PRDM1, PRDX1, PRDX3, PRDX5, PRELID1, PRF1, PRKAR1A, PRKCB, PRMT2, PRMT2IP, PRNP, PRR13, PRSS23, PSAP, PSIP1, PSMA4, PSMA6, PSMA7, PSMB1, PSMB10, PSMB3, PSMB6, PSMB8, PSMB9, PSMD8, PSME1, PSME2, PTGER2, PTP4A2, PTPN18, PTPRCAP, PTPRE, PXN, PYCARD, RAB11A, RAB1B, RAB24, RAB27A, RAB29, RAB31, RAB5C, RAB5IF, RAB8A, RABAC1, RAC1, RAC2, RAP1B, RASA3, RASSF1, RASSF4, RBX1, RCAN3, REEP5, REL, RER1, RGS19, RGS2, RHOA, RHOB, RHOC, RHOG, RNASEK, RNF11, RNF125, RNF130, RNF138, RNF166, RNF181, RNH1, RNPC3, RPL10, RPL10A, RPL11, RPL12, RPL13, RPL14, RPL17, RPL18, RPL19, RPL22, RPL24, RPL29, RPL30, RPL32, RPL34, RPL35A, RPL36, RPL37, RPL39, RPL4, RPL5, RPL7, RPL9, RPLP0, RPLP2, RPS10, RPS12, RPS13, RPS14, RPS15A, RPS21, RPS23, RPS25, RPS27A, RPS28, RPS3, RPS3A, RPS4X, RPS4Y1, RPS5, RPS6KA1, RPS8, RPSA, RTN3, RUNX3, S100A10, S100A11, S100A12, S100A4, S100A6, S100A8, S100A9, S1PR5, SAMD3, SARAF, SASH3, SAT1, SCAND1, SCP2, SCPEP1, SDF4, SEC11A, SEC61B, SELENOF, SELENOK, SELENOT, SELL, SEPTIN7, SERF2, SERINC5, SERPINA1, SERPINB1, SERTAD1, SERTAD3, SESN3, SET, SF1, SF3B1, SF3B4, SF3B5, SF3B6, SGK1, SH2D2A, SH3BGRL, SH3BGRL3, SH3BP1, SH3BP2, SKAP2, SLA2, SLC11A1, SLC25A37, SLC25A5, SLC38A1, SLC75A1, SLC7A7, SNRPB, SNRPB2, SNX10, SOD2, SPI1, SPN, SPON2, SQSTM1, SRGN, SRSF1, SRSF10, SRSF11, SSH2, SSR4, STARD3NL, STAT4, STK38, STK4, STOM, STX11, STX16, STXBP2, SUPT4H1, SYK, SYNGR1, SYNGR2, TAGLN2, TALDO1, TBCB, TBXAS1, TC2N, TCF7, TCIRG1, TESC, TESPA1, TGFB1, TGFBI, TGFBR3, THEMIS2, TIMP1, TKT, TLN1, TMBIM1, TMBIM6, TMC8, TMED2, TMED9, TMEM123, TMEM176B, TMEM50A, TMSB4X, TNFAIP2, TNFRSF1B, TNFSF13B, TNRC6B, TPI1, TPM3, TPM4, TPP1, TPP2, TPST2, TPT1, TRABD2A, TRAPPC1, TRAPPC5, TRAT1, TRMT112, TSPO, TTC3, TTC38, TTN, TUBA1A, TUBA1B, TUBA1C, TUBA4A, TUBB4B, TWF2, TXN, TYMP, TYROBP, UBB, UBC, UBE2A, UBE2D1, UBE2E3, UBE2J1, UBE2L3, UBL5, UCP2, UNC119, UQCR11, VAMP5, VAMP8, VASP, VCAN, VCL, VIM, VSIR, WARS1, WDR1, WDR83OS, WSB1, YWHAQ, YWHAZ, ZBTB1, ZEB2, ZFP36, ZFP36L1, ZRANB2, ZYX

Column: mmc5.xlsx-33-gene
Caption: Supplementary data 5Datasets of 47 major cell types identified
Genes (801): ABRACL, ABTB1, ACAA2, ACOT7, ACTB, ACTG1, ACTL6A, ACTN1, ACTN4, ACTR3, ADRM1, ADSL, AHCY, AHSA1, AIF1, AK2, ALOX5AP, ANAPC11, ANKRD12, ANP32A, ANP32B, ANP32E, ANXA2, ANXA5, ANXA6, APOBEC3C, APOBEC3G, AQP3, ARHGDIA, ARHGDIB, ARL6IP1, ARPC2, ARPC5, ARPC5L, ASAH1, ASF1B, ASPM, ATAD2, ATAD5, ATIC, ATP5F1A, ATP5F1B, ATP5F1C, ATP5IF1, ATP5MC1, ATP5MC3, ATP5MF, ATP5PB, ATP5PF, AURKB, BAK1, BANF1, BARD1, BAZ1B, BCL2L12, BIRC5, BLMH, BLOC1S1, BRCA1, BRCA2, BTG1, BTG2, BUB3, BZW2, C12orf57, C12orf75, C1QBP, C1orf162, C5AR1, CACYBP, CALHM6, CALM3, CALR, CANX, CAP1, CAPRIN1, CAPZA1, CARHSP1, CBX3, CBX5, CCDC167, CCDC28B, CCNA2, CCNB1, CCNB2, CCR7, CCT2, CCT3, CCT4, CCT5, CCT6A, CCT7, CCT8, CD14, CD37, CD38, CD48, CD59, CD68, CD74, CDC123, CDC20, CDC25B, CDC42EP3, CDC45, CDC6, CDCA4, CDCA5, CDCA7, CDCA8, CDK1, CDK2AP2, CDK4, CDKN1A, CDKN3, CENPE, CENPF, CENPH, CENPK, CENPM, CENPN, CENPU, CENPW, CENPX, CFD, CFL1, CFP, CHAF1A, CHAF1B, CHCHD2, CHEK1, CIRBP, CISD2, CKAP2L, CKAP5, CKS1B, CKS2, CLDND1, CLIC1, CLPP, CLSPN, CLTA, CMC2, CNN2, COMMD4, COMMD6, COPE, COPS3, CORO1A, COTL1, COX5A, COX6A1, COX6C, COX7B, COX8A, CPSF6, CRIP1, CS, CSF3R, CST3, CSTA, CTNNAL1, CTSS, CXCR3, CXCR4, CYB5B, CYBB, CYC1, CYCS, CYTH4, DBI, DCPS, DCTPP1, DDB1, DDB2, DDIT4, DDX39A, DECR1, DEK, DEPDC1B, DHFR, DHX15, DLD, DNAJA1, DNAJC15, DNAJC9, DNMT1, DPP3, DTL, DTYMK, DUSP1, DUSP4, DUSP6, DUT, DYNC2I2, DYNLL1, EBP, EEF1A1, EEF1D, EIF2S1, EIF2S2, EIF3A, EIF3I, EIF4A3, EIF5A, ELOC, ELOVL5, ENO1, ENSA, ERH, ERI1, EWSR1, EXO1, EXOSC8, EXOSC9, EZH2, FABP5, FANCI, FARSA, FARSB, FAU, FBXO5, FCGRT, FCN1, FDPS, FEN1, FH, FKBP3, FLT3LG, FOXM1, FOXP1, FPR1, FTH1, FTL, FXYD5, G3BP1, GABARAP, GAPDH, GBP1, GDI2, GGCT, GGH, GINS2, GLRX3, GMNN, GMPS, GOT2, GPI, GRINA, GRN, GSTP1, GTF3C6, GZMA, GZMK, H1-2, H1-3, H1-4, H1-5, H2AC11, H2AC12, H2AC13, H2AC14, H2AC16, H2AC17, H2AC8, H2AX, H2AZ1, H2AZ2, H3C2, H3C3, H4C3, H4C6, HACD3, HADH, HAT1, HAUS1, HBB, HDAC1, HDAC2, HELLS, HINT2, HIRIP3, HJURP, HLA-DPA1, HLA-DPB1, HLA-DRA, HLA-E, HMGA1, HMGB1, HMGB2, HMGB3, HMGN1, HMGN2, HNRNPA1, HNRNPA2B1, HNRNPA3, HNRNPAB, HNRNPC, HNRNPD, HNRNPF, HNRNPK, HNRNPR, HNRNPU, HPRT1, HSP90AA1, HSP90AB1, HSP90B1, HSPA1A, HSPA5, HSPA8, HSPD1, HSPE1, IDH2, IER3, IFI16, IFI27L1, IFITM1, IFNGR1, IFT25, IL32, IL7R, ILF2, IMPDH2, IPO5, ITGB3BP, ITM2A, ITM2B, JAML, JPT1, JUNB, JUND, KIF11, KIF22, KIFC1, KLF2, KLF6, KNL1, KPNA2, LAPTM5, LBR, LCP1, LDHA, LDHB, LGALS1, LGALS2, LIG1, LILRB2, LIME1, LMAN1, LMNB1, LRR1, LSM2, LSM3, LSM4, LSM5, LST1, LTB, LUC7L2, LY86, LYZ, MACROH2A1, MAD2L1, MAD2L2, MAFB, MAGOH, MAGOHB, MAP4K1, MAX, MCM10, MCM2, MCM3, MCM4, MCM5, MCM6, MCM7, MDH1, MDH2, MEF2C, MIF, MKI67, MMADHC, MND1, MRPL11, MRPL13, MRPL14, MRPL18, MRPL21, MRPL28, MRPL37, MRPL47, MRPL51, MRPL52, MRPS12, MRPS15, MRPS24, MRPS34, MS4A6A, MSH2, MSH6, MSN, MT-ND3, MT-ND4, MT-ND6, MT1E, MT2A, MTCH2, MTHFD1, MTHFD2, MYBL2, MYL6B, MZT2A, MZT2B, NAA50, NACA, NAP1L1, NAP1L4, NASP, NBPF26, NCAPD3, NCAPG, NCAPG2, NCAPH, NDC80, NDUFA12, NDUFA2, NDUFA6, NDUFA9, NDUFAB1, NDUFB10, NDUFB2, NDUFB3, NDUFB6, NDUFB9, NDUFS6, NDUFS8, NDUFV2, NELL2, NFKBIA, NHERF1, NHP2, NINJ1, NME1, NME2, NOLC1, NONO, NOP10, NOP53, NOP56, NOP58, NPC2, NPM1, NSD2, NUCB2, NUCKS1, NUCLEOLIN, NUDC, NUDT1, NUDT21, NUDT5, NUSAP1, OLA1, OSTF1, OXCT1, P2RY8, P4HB, PA2G4, PAICS, PARK7, PARP1, PCLAF, PCNA, PDCD5, PDIA3, PDIA6, PFDN5, PFN1, PGAM1, PGK1, PHB1, PHF1, PHF19, PIK3IP1, PKM, PKMYT1, PLAUR, PLBD1, PLK1, PMVK, PNRC1, POLD2, POLD3, POLE3, POLR2L, POMP, POP4, POU2F2, PPA1, PPIA, PPIB, PPIH, PPM1G, PPP1CA, PPP1CC, PPP1R15A, PPP4C, PPP5C, PRC1, PRDX1, PRDX2, PRDX3, PRKDC, PRPF19, PRPF38A, PRPF40A, PRPS2, PSAP, PSIP1, PSMA1, PSMA2, PSMA3, PSMA4, PSMA5, PSMA6, PSMA7, PSMB1, PSMB2, PSMB3, PSMB6, PSMB8, PSMB9, PSMC3, PSMC5, PSMD1, PSMD11, PSMD13, PSMD14, PSMD2, PSMD4, PSMD8, PSME2, PSMG2, PTBP1, PTGES3, PTMA, PTPN7, PTTG1, RACGAP1, RAD21, RAD51AP1, RALY, RAN, RANBP1, RBBP4, RBBP7, RBBP8, RBM17, RBX1, RECQL, RFC2, RFC3, RFC4, RFC5, RGS1, RGS10, RGS2, RHEB, RIPOR2, RNASEH2A, RNASEH2B, RNASEH2C, RNASET2, RNF11, RNF130, RNPS1, ROMO1, RPA1, RPA2, RPA3, RPL10, RPL11, RPL13, RPL14, RPL18, RPL18A, RPL19, RPL21, RPL22, RPL22L1, RPL23, RPL23A, RPL26, RPL26L1, RPL29, RPL3, RPL30, RPL32, RPL34, RPL35A, RPL36, RPL36A, RPL37, RPL38, RPL39, RPL39L, RPL6, RPL9, RPLP0, RPN1, RPS12, RPS13, RPS14, RPS15A, RPS19, RPS23, RPS25, RPS27, RPS27A, RPS27L, RPS28, RPS29, RPS3A, RPS4X, RPS8, RRM1, RRM2, RTRAF, S100A10, S100A12, SAE1, SARAF, SARNP, SAT1, SAT2, SDF2L1, SDHA, SEC13, SEM1, SERBP1, SERPINA1, SET, SF3A3, SF3B3, SF3B4, SF3B6, SFPQ, SFXN1, SH2D1A, SHCBP1, SHMT2, SIVA1, SKA2, SKA3, SLBP, SLC11A1, SLC1A4, SLC25A3, SLC25A5, SLC43A3, SMC1A, SMC2, SMC3, SMC4, SMC6, SMS, SNRNP25, SNRNP40, SNRPA, SNRPB, SNRPC, SNRPD1, SNRPD2, SNRPD3, SNRPE, SNRPF, SNRPG, SNRPN, SNX5, SOCS3, SORL1, SPC24, SPC25, SPCS2, SPCS3, SPI1, SPOCK2, SQSTM1, SRGN, SRP19, SRP9, SRPRB, SRRT, SRSF10, SRSF2, SRSF3, SRSF7, SSBP1, SSNA1, SSRP1, STIP1, STK4, STMN1, STOML2, SUB1, SUCLG1, SUMO1, SUMO2, SUPT16H, SYNCRIP, SYTL1, TACC3, TAF15, TAP1, TCF19, TCF7, TCP1, TFDP1, THOC3, THOC7, THRAP3, TIGIT, TIMELESS, TIMP1, TK1, TMC8, TMEM106C, TMEM109, TMEM219, TMPO, TMX1, TNFAIP3, TNFSF13B, TOMM22, TOMM5, TOMM7, TOP2A, TOPBP1, TPGS2, TPI1, TPM4, TPR, TPRKB, TPT1, TPX2, TRMT112, TROAP, TSC22D3, TSEN15, TSPO, TUBA1B, TUBA1C, TUBB, TUBB4B, TUFM, TXN, TXNDC17, TXNIP, TYMP, TYMS, TYROBP, UBA2, UBA52, UBE2A, UBE2C, UBE2L3, UBE2N, UBE2T, UBE2V2, UBL5, UFD1, UHRF1, UNG, UQCR10, UQCRC1, UQCRC2, UQCRFS1, UQCRQ, USP1, VAMP2, VCAN, VDAC1, VDAC2, VDAC3, VIM, VRK1, VSIR, WDR1, WDR54, WDR76, XRCC5, XRCC6, YBX1, YEATS4, YPEL5, YWHAE, YWHAQ, ZBTB20, ZFP36, ZFP36L1, ZFP36L2, ZGRF1, ZWINT

Column: mmc5.xlsx-34-gene
Caption: Supplementary data 5Datasets of 47 major cell types identified
Genes (590): AAK1, ABRACL, ACTB, ACTG1, ACTN1, ADA2, ADAM19, ADAM28, ADGRE5, ADK, AFF1, AFF3, AGPAT5, AGTRAP, AHNAK, AIF1, ALDH2, ALDOA, ALOX5, ANKRD44, ANXA1, ANXA2, ANXA5, AOAH, AP1S2, AP2S1, APOL6, APPL1, AQP3, ARF5, ARHGAP17, ARHGAP24, ARID5B, ARL4C, ARPC1B, ARPC2, ARPC5, ARRB2, ASAH1, ATP1A1, ATP5F1E, ATP5MF, ATP5MJ, ATP5PD, ATP6V0C, B2M, BACH2, BANK1, BBX, BCAS4, BCL10, BCL11A, BCL2A1, BCL7A, BCLAF1, BHLHE40, BID, BIN2, BIRC3, BLK, BLNK, BLOC1S2, BLVRA, BLVRB, BTG1, BTK, BTLA, C12orf75, C19orf38, C5AR1, CALHM6, CALM1, CALM2, CALM3, CAMK1D, CAMK2D, CAMK4, CAP1, CAPN2, CARD16, CASP1, CCL3, CCL4, CCL5, CD14, CD151, CD19, CD2, CD22, CD24, CD247, CD27, CD300A, CD302, CD36, CD37, CD3D, CD3E, CD3G, CD4, CD40, CD5, CD52, CD55, CD6, CD63, CD68, CD7, CD72, CD74, CD79A, CD79B, CD82, CD83, CD8A, CD8B, CD99, CDC42EP3, CDCA7L, CDKN1A, CEBPB, CEBPD, CFD, CFL1, CFLAR, CFP, CHD2, CHD7, CIITA, CIMAP1B, CKLF, CLEC12A, CLEC17A, CLEC2D, CLEC7A, CLIC1, CLMB, CNTRL, COBLL1, COL19A1, COTL1, COX5B, COX8A, CPPED1, CPVL, CREG1, CRIP1, CRTAP, CSF3R, CST3, CST7, CSTA, CSTB, CTSA, CTSB, CTSC, CTSD, CTSS, CTSW, CXCR4, CXCR5, CXXC5, CYB561A3, DDIT4, DMXL1, DNAJB1, DNAJC10, DOK2, DOP1B, DSTN, DUSP1, DUSP2, DUSP6, DYNLL1, DYNLT1, EAF2, EBF1, EFHD2, EIF2AK3, ELOB, ELOVL5, EMP3, ENO1, EZR, FAM3C, FCER1G, FCER2, FCGR2B, FCGR3A, FCGRT, FCHSD2, FCMR, FCN1, FCRL1, FCRL3, FCRLA, FERMT3, FGD2, FGL2, FGR, FKBP1A, FLNA, FLT3LG, FOS, FOSL2, FOXP1, FPR1, FTH1, FTL, FYB1, FYN, GABARAP, GABARAPL1, GAPDH, GAPT, GBP2, GGA2, GIMAP4, GIMAP7, GLIPR2, GLRX, GLUL, GMFG, GNB2, GNG5, GNG7, GNLY, GOLGA7, GPX4, GRAP2, GRB2, GRN, GSTK1, GSTO1, GSTP1, GUCD1, GZMA, GZMH, GZMM, H2AJ, H2AZ1, HCST, HDAC9, HERPUD1, HHEX, HIP1R, HLA-A, HLA-B, HLA-C, HLA-DMA, HLA-DMB, HLA-DOA, HLA-DOB, HLA-DPA1, HLA-DPB1, HLA-DQA1, HLA-DQB1, HLA-DRA, HLA-DRB1, HLA-DRB5, HSBP1, HSPA1A, HSPA8, HVCN1, ID2, IER2, IER3, IFI30, IFI6, IFITM1, IFITM2, IFITM3, IFT57, IGLL5, IGSF6, IKZF3, IL32, IL4R, IL7R, ILK, IQGAP2, IRF8, ISG20, ITGAL, ITGAX, ITGB1, ITGB2, ITM2A, ITM2B, ITPR1, ITSN2, JAML, JUNB, KIAA0040, LAPTM5, LAT, LAT2, LCK, LCP1, LCP2, LDHA, LDHB, LEF1, LEPROTL1, LGALS1, LGALS2, LGALS3, LILRA5, LILRB2, LIME1, LIMS1, LITAF, LMBRD1, LST1, LTB, LY86, LYZ, MAFB, MAL, MARCHF1, MARCHF3, MARF1, MBD4, MCL1, MDM4, MEF2A, MEF2C, MGAT4A, MICOS10, MIDN, MNDA, MPEG1, MPP1, MS4A1, MS4A6A, MS4A7, MT1X, MT2A, MTSS1, MYADM, MYC, MYL12A, MYL12B, MYL6, MYO1F, NAMPT, NCF1, NCF2, NCOA3, NCOA4, NDFIP1, NDUFA12, NDUFB2, NDUFS5, NFKBIA, NFKBIZ, NHERF1, NIBAN3, NINJ1, NKG7, NOSIP, NR4A1, NRGN, NT5C, NT5E, NUAK2, OAZ1, OGA, ORAI2, OST4, P2RY10, PALM2AKAP2, PARP1, PARP14, PARP15, PAX5, PCDH9, PDE4B, PDLIM1, PECAM1, PELI1, PFN1, PGD, PGK1, PILRA, PIM2, PKIG, PKM, PLAAT4, PLAUR, PLBD1, PLD4, PLEK, PLEKHA2, PLEKHG1, PLPP5, PNISR, PNOC, POLD4, POLR2L, POU2AF1, POU2F2, PPIB, PPIF, PPM1K, PPP1R14A, PPP2R5C, PPT1, PRDM2, PRDX6, PRELID1, PRKCB, PRKCH, PRMT2IP, PSAP, PSMB1, PSME2, PTPN1, PTPN18, PTPRCAP, PTPRE, PXK, PXN, PYCARD, QRSL1, RAB30, RABEP1, RAC1, RALGPS2, RAP1B, RB1, RBM6, RCSD1, REL, RGCC, RGS10, RHOG, RHOH, RILPL2, RIPOR2, RNF11, RNF130, RNF149, RNF166, RNF213, RNF41, RORA, RPL13A, RPL18A, RPL8, RPS11, RPS5, RPS8, RRM2B, RTN3, RTN4, RUBCNL, S100A10, S100A11, S100A12, S100A4, S100A6, S100A8, S100A9, SAMD3, SAMHD1, SAT1, SDCBP, SEC11A, SECISBP2L, SELL, SELPLG, SERF2, SERPINA1, SERPINB1, SF1, SGK1, SH3BGRL3, SH3BP5, SHMT2, SIGIRR, SINHCAF, SIPA1L1, SIPA1L3, SLC11A1, SLC7A7, SLC9A7, SMC6, SMCHD1, SMIM14, SNX2, SNX22, SNX29, SNX3, SNX9, SOD2, SORL1, SP100, SP110, SP140, SPIB, SPN, SRGN, SRSF10, SSBP2, ST6GAL1, STAP1, STING1, STOM, STRBP, STX11, STX7, STXBP2, SUN2, SWAP70, SYK, SYNGR2, SYPL1, TAF1D, TAGAP, TALDO1, TBXAS1, TC2N, TCF4, TCF7, TCL1A, TCTN1, TGFB1, TGFBI, TIMP1, TKT, TLN1, TMEM156, TMEM176B, TMEM243, TMEM50A, TMEM62, TMSB4X, TNFAIP2, TNFAIP3, TNFRSF13C, TNFRSF1B, TNFSF13B, TOB1, TP53INP1, TPD52, TPI1, TPST2, TRAF5, TRIM38, TSC22D3, TSPAN13, TSPAN14, TSPAN3, TSPO, TSTD1, TTN, TUBA1B, TUBA1C, TXN, TXNIP, TYMP, TYROBP, UBE2E2, UBE2E3, UCP2, UPP1, UQCR11, USP6NL, USP8, UVRAG, VAMP8, VCAN, VDAC3, VIM, VMP1, VPREB3, VSIR, WASHC4, WDFY4, WDR1, XBP1, ZAP70, ZBTB20, ZCCHC7, ZFP36, ZNF107, ZNF22, ZNF92, ZYX

Column: mmc5.xlsx-35-gene
Caption: Supplementary data 5Datasets of 47 major cell types identified
Genes (219): ACTB, AGTRAP, AIF1, ALOX5AP, ANXA1, AQP3, ARHGAP15, ARL4C, ARPC1B, ARPC3, ASAH1, ATP6V0B, BHLHE40, BTG1, C5AR1, CACUL1, CALHM6, CALM1, CAMK4, CANX, CCL3, CCL4, CCR7, CD27, CD63, CD83, CD99, CDKN1A, CDKN2D, CEBPD, CFD, CFL1, CLEC7A, CLIC1, CLK1, CMIP, COXFA4, CST3, CST7, CSTA, CTSA, CTSD, CTSS, CTSW, DDIT3, DDX3Y, DNAJB1, DUSP1, DUSP2, EFHD2, EID1, EIF1AY, EIF2S3, EIF3E, ELOB, EMP3, FCER1G, FCGR3A, FCN1, FERMT3, FGFBP2, FLNA, FOS, FTH1, GABARAP, GAPDH, GIMAP1, GIMAP4, GIMAP7, GNAI2, GSTP1, GZMA, GZMB, GZMM, H1-4, H2AC6, H3-3A, H4C3, HCST, HLA-B, HLA-DPA1, HLA-DPB1, HLA-DQA1, HLA-DRB1, HLA-E, HOPX, HSP90B1, ID2, IFI30, IFI6, IFITM1, IFITM2, IFITM3, INPP4B, IRF1, ITM2C, JCHAIN, JPT1, JUN, JUNB, JUND, KLF6, LEF1, LGALS1, LGALS3, LST1, LYZ, MAFB, MAML2, MAP3K8, MAX, METRNL, MIDN, MMGT1, MS4A6A, MT-ATP8, MT-CO2, MT-CO3, MT-CYB, MT-ND6, MYL6, MYO1G, NAA38, NAA50, NAMPT, NAP1L4, NBPF26, NCOA4, NCR3, NDUFA3, NFKBIA, NR4A1, NR4A2, NRGN, OAZ1, PDE4B, PDIA4, PELI1, PIM2, PLAUR, PPA1, PPBP, PPP1R15A, PRF1, PRKCB, PSIP1, RAB31, RABGAP1L, RAC1, RESF1, RGS10, RNF11, RNF213, RNF7, RPL17, RPL4, RPS2, RPS26, RPS29, RPS4X, RPS4Y1, RUNX3, S100A10, S100A11, S100A12, S100A4, S100A6, S100A9, S1PR1, SAMHD1, SAP18, SAT1, SEC11C, SELENOK, SERF2, SERPINA1, SH2D1A, SH3BGRL3, SLA2, SLFN5, SP140, SPCS2, SPI1, SPON2, SRGN, SRSF9, SSR3, STK38, STX11, STXBP2, SUPT4H1, TALDO1, TC2N, TCF7, TGFB1, THEM4, THOC3, TLN1, TM9SF2, TMA7, TMEM50A, TNFAIP3, TPI1, TPM4, TPR, TPT1, TRAM1, TSC22D3, TTC14, TUBA1C, TUBA4A, TYROBP, UQCRQ, VASP, VCAN, VSIR, WDR45, XBP1, ZFP36

Column: mmc5.xlsx-36-gene
Caption: Supplementary data 5Datasets of 47 major cell types identified
Genes (186): AAK1, ACTB, ADIPOR1, AIF1, ALDH2, ALOX5, ANXA5, AP1S2, APLP2, ARPC1B, ARPC3, ASAH1, BACH1, BCL11B, BCL2A1, BHLHE40, BLVRB, C12orf57, C19orf38, C5AR1, CALHM6, CAMK4, CAPG, CCL3, CCR7, CD14, CD27, CD302, CD36, CD3D, CD3E, CD68, CD7, CD74, CD83, CD8B, CDKN1A, CEBPD, CFD, CFP, CIMAP1B, CLEC12A, CLEC7A, COTL1, CPPED1, CPVL, CSF3R, CST3, CSTA, CTSH, CTSS, CYBB, DUSP1, DUSP6, ETS1, EVL, FCER1G, FCGRT, FCN1, FERMT3, FGL2, FLT3LG, FOS, FPR1, FTH1, FTL, GABARAP, GAPDH, GCA, GIMAP7, GNLY, GRN, H2AC19, H3-3A, HCK, HLA-DMA, HLA-DMB, HLA-DPA1, HLA-DPB1, HLA-DQA1, HLA-DQB1, HLA-DRA, HLA-DRB1, HLA-DRB5, IER3, IFI30, IFITM1, IFNGR2, IGSF6, IL32, IL7R, ILK, IRF8, JUN, LCK, LDHB, LEF1, LGALS2, LGALS3, LGALS9, LILRA5, LILRB2, LIMS1, LST1, LTB, LY86, LYN, LYZ, MAFB, MAL, MARCHF1, MAX, MEF2C, MNDA, MPEG1, MPP1, MS4A6A, MS4A7, MT-ND2, NAMPT, NCF1, NCF2, NFKBIA, NOSIP, NPC2, NR4A1, NRGN, OAZ1, PIK3IP1, PILRA, PLAUR, PLBD1, PLEK, PPBP, PPIF, PSAP, PTPN18, RAB31, RGS2, RHOB, RNF11, RNF130, RPL13, RPL3, RPS12, RPS2, RPS20, RPS6, S100A11, S100A12, S100A4, S100A6, S100A8, S100A9, SAT1, SERPINA1, SERPINB1, SGK1, SLC11A1, SLC7A7, SOD2, SPI1, SRGN, STX11, SYK, TAGLN2, TBXAS1, TCF7, TGFBI, TLE5, TLN1, TMEM176B, TNFAIP2, TNFRSF1B, TNFSF13B, TRABD2A, TUBA4A, TYMP, TYROBP, VCAN, VCL, VIM, WARS1, ZEB2, ZFP36, ZFP36L1

Column: mmc5.xlsx-37-gene
Caption: Supplementary data 5Datasets of 47 major cell types identified
Genes (511): AAK1, ABLIM1, ABRACL, ACAP1, ACTB, ADAM8, ADD3, ADGRE2, ADGRG1, AIF1, AKNA, ALDOA, ALOX5AP, ANXA2, ANXA5, ANXA6, AP1S2, APMAP, APOBEC3A, ARID5A, ARID5B, ARL4C, ARPC1B, ARPC2, ARPC3, ARPC5L, ASAH1, ATG3, ATP2A3, ATP5IF1, ATP6V0C, BBLN, BCL11B, BCL2A1, BEST1, BID, BIN1, BLVRA, BRD2, BTG1, BTK, BUB3, C12orf57, C12orf75, C19orf38, C1QA, C1orf162, C1orf21, C5AR1, C9orf72, CALHM6, CALM1, CALM2, CAMK1, CAMK4, CAP1, CASP1, CCDC85B, CCL4, CCL5, CCND3, CCR7, CD2, CD247, CD27, CD300E, CD302, CD3D, CD3E, CD3G, CD5, CD6, CD68, CD69, CD7, CD74, CD83, CD86, CD8A, CD8B, CD96, CD99, CDC25B, CDC42EP3, CDKN1A, CDKN1C, CFD, CFP, CHST12, CIMAP1B, CLEC12A, CLEC2D, CLEC7A, CLIC1, CLIC3, CMC1, CMTM6, COMMD6, COTL1, CPPED1, CPVL, CREM, CSF1R, CST3, CST7, CSTA, CSTB, CTSB, CTSC, CTSL, CTSS, CTSW, CUTA, CUX1, CXCL16, CXCR4, CYBB, CYRIA, DCP2, DDIT4, DENND2D, DMXL2, DNAJA1, DPYD, DUSP1, DUSP2, DUSP6, EEF1B2, EEF1D, EEF1G, EIF4A2, EMB, EMP3, ETS1, EVI2B, EVL, FAM110A, FCER1G, FCGR2A, FCGR3A, FCGRT, FCMR, FCN1, FCRL6, FGFBP2, FGL2, FGR, FKBP11, FKBP1A, FLT3LG, FOS, FPR1, FTH1, FTL, GABARAP, GDI2, GIMAP7, GNG5, GNLY, GPBAR1, GRAP2, GRINA, GRN, GSTP1, GYPC, GZMA, GZMB, GZMH, GZMM, H1-4, H4C3, HBB, HCK, HCST, HINT1, HK3, HLA-A, HLA-B, HLA-C, HLA-DPA1, HLA-DPB1, HLA-DQA1, HLA-DQB1, HLA-DRA, HLA-DRB1, HLA-DRB5, HMGN1, HMOX1, HNRNPA0, HOPX, HSBP1, HSPA1A, HSPA1B, IFI30, IFITM1, IFITM2, IFITM3, IFNGR2, IGSF6, IL1B, IL2RB, IL2RG, IL32, IL7R, INSIG1, IRAK3, ISG20, ITGAX, ITGB7, ITK, ITM2A, ITSN2, JUN, KCNA3, KLRB1, KLRD1, KLRF1, KLRG1, KYNU, LAIR2, LAT, LBH, LCK, LCP1, LDHB, LDLRAP1, LEPROTL1, LGALS1, LGALS3, LGALS9, LILRA1, LILRA2, LILRA5, LILRB1, LILRB2, LILRB3, LIME1, LITAF, LRRC25, LST1, LTA4H, LTB, LY9, LYAR, LYN, LYPD2, LYST, M6PR, MAFB, MAL, MAPKAPK3, MARCKS, MATK, MAX, MCTP1, MEF2C, MGAT4A, MLLT6, MNDA, MPEG1, MPHOSPH8, MRPL10, MS4A7, MT-ND6, MT2A, MTFP1, MTSS1, MYL12A, MYL6, MYO1G, NAAA, NAMPT, NAP1L1, NCF2, NCOR2, NCR3, NFATC2, NFKBIA, NFKBIZ, NINJ1, NKG7, NOP53, NOSIP, NPC2, NPM1, NR4A1, OAS1, OAZ1, OCIAD2, OPTN, OXNAD1, PAK1, PARP8, PAXX, PBXIP1, PCSK7, PDLIM5, PECAM1, PGK1, PHF1, PIK3AP1, PIK3IP1, PIK3R1, PILRA, PIM2, PLAAT4, PLAUR, POU2F2, PPP2R5C, PPP3CC, PPT1, PRAM1, PRDX2, PRELID1, PRF1, PRKCH, PRKCQ, PRMT2, PRMT2IP, PRSS23, PSAP, PTPN4, PTPN6, PTPRC, PTPRCAP, PXN, PYCARD, PYHIN1, RAB10, RAB31, RAB5C, RASGEF1B, RASSF1, RBL2, RHOA, RHOB, RHOC, RHOG, RHOH, RNASET2, RNF11, RNF130, RNF144B, RNH1, RORA, RPL10, RPL10A, RPL11, RPL13, RPL13A, RPL14, RPL18, RPL18A, RPL19, RPL21, RPL22, RPL23A, RPL24, RPL27, RPL27A, RPL28, RPL29, RPL3, RPL30, RPL31, RPL32, RPL34, RPL35, RPL35A, RPL36, RPL37, RPL37A, RPL38, RPL39, RPL41, RPL7A, RPL9, RPLP0, RPLP1, RPLP2, RPS12, RPS14, RPS15, RPS15A, RPS16, RPS18, RPS2, RPS20, RPS21, RPS23, RPS25, RPS27, RPS27A, RPS28, RPS29, RPS3, RPS3A, RPS4X, RPS5, RPS6, RPS7, RPSA, RUNX3, S100A10, S100A11, S100A12, S100A4, S100A6, S100A8, S1PR1, S1PR5, SAMD3, SAMHD1, SAMSN1, SAT1, SCIMP, SCML4, SELL, SEPTIN1, SEPTIN6, SERPINA1, SFXN1, SH2D2A, SH2D3C, SIGLEC10, SKAP1, SLA2, SLC11A1, SLC25A5, SLC25A6, SLC2A3, SLC2A6, SLC31A2, SLC38A1, SLC7A7, SNRPD2, SNRPN, SNX10, SNX18, SOD2, SORL1, SP110, SPI1, SPOCK2, SPON2, SSR4, STAT4, STX11, STXBP2, SYNE1, SYNE2, SYNGR2, SYTL3, TAF7, TBC1D10C, TBXAS1, TC2N, TCF7, TCF7L2, TECR, TENT5C, TESC, TGFBI, TGFBR3, THUMPD1, TIMP1, TKT, TLE5, TMA7, TMC8, TMEM176A, TMEM176B, TNF, TNFAIP3, TNFAIP8, TNFRSF1B, TNFSF13, TNFSF13B, TNIK, TOMM7, TPI1, TPM3, TPST2, TSC22D3, TSEN54, TSPO, TTC38, TUBA1B, TUBA4A, TXK, TXNIP, TYMP, TYROBP, UNC119, UXT, VAMP2, VASP, VDAC1, VIM, VPS51, VSIR, WARS1, WASF2, XBP1, YBX1, ZAP70, ZEB2, ZFAND5, ZFP36, ZFP36L2, ZNF385A
